Paper: PMC6676406
Source: Rummagene, which extracts columns of genes from supplementary tables. Genes are given as human symbols even where the study used another organism, and not in the table's order.

Column: ol-18-03-3236.nxml--Gene
Caption: functions of the top ten hub genes in the PPI network are presented in **Table III**  Degrees and functions of the top 10 hub genes in the protein-protein interaction networkICAM1SYKCDK1OASLOAS3CXCL8CD44CDH1IL6EGFR
Genes (10): OASL, CXCL8, CDK1, SYK, CDH1, EGFR, CD44, ICAM1, OAS3, IL6
